Paper: PMC13600833
Source: Rummagene, which extracts columns of genes from supplementary tables. Genes are given as human symbols even where the study used another organism, and not in the table's order.

Column: DataSheet1.pdf-17-Unnamed_1
Genes (8): CCL4 CYRIB GZMK LAG3 NKG7 PDCD1 PRF1 TOX

Column: DataSheet1.pdf-18-Gene_Symbol
Genes (10): CD2 CD28 CD3D CD3E CD8A CTLA4 IFNG IL2RA TIGIT TNF

Column: DataSheet1.pdf-23-Unnamed_0
Genes (5): GAPDH GZMB NR4A1 PRF1 TOX

Column: Table1.xlsx-IMC_data-Table_1_IMC_Raw_Channel_Intensity_Data
Genes (26): ACTA2 BCL6 CD19 CD274 CD33 CD3E CD4 CD68 CD8A COL1A1 DNA2 FOXP3 FUT4 GATA3 HLA-DRA IFNG IL17A IL6 MKI67 NCAM1 PDCD1 PDCD1LG2 PTPRC TBX21 TGFB1 TNF

Column: Table2.docx-0-Marker
Genes (6): CD19 CD274 FUT4 IL17A NCAM1 PDCD1LG2
